Source: Rummagene, which extracts columns of genes from supplementary tables. Genes are given as human symbols even where the study used another organism, and not in the table's order.

Genes (25): ACR, ATP13A2, ATOX1, AKT1, AOC1, ARF1, ANG, APOA4, AOC3, ATP7A, AOC2, ADNP, ALB, AANAT, ATP7B, BACE1, AQP2, ADAM17, ADAM9, AQP1, ADAM10, APP, ABCB6, APC, ANKRD9
Column: 12672_2025_3183_MOESM2_ESM.xlsx-Table_S1-Table_S1_Copper_metabolism_related_genes

Genes (25): CUTC, COX17, CCND1, COX19, CDK1, DAXX, COX11, CASP3, CUTA, DBH, CCDC22, CCS, COA6, FOXO1, FOXO3, CYP1A1, COMMD1, BECN1, F5, CP, GSK3B, FKBP4, F8, DCT, GPC1
Column: 12672_2025_3183_MOESM2_ESM.xlsx-Table_S1-Unnamed_1

Genes (25): LOXL2, LOXL3, MT1F, HEPH, IL1A, MT3, HAMP, LCAT, MOXD1, MT1X, MAPT, MAP1LC3A, LOXL4, LACC1, MMGT1, MT1G, MT1E, JUN, MT4, HSF1, MT2A, LOX, MDM2, MT1M, LOXL1
Column: 12672_2025_3183_MOESM2_ESM.xlsx-Table_S1-Unnamed_2

Genes (25): SOD3, SNCA, S100A5, PRND, SLC31A1, SLC11A2, NFE2L2, SCO1, PTEN, SLC31A2, SNAI3, SNCG, S100A12, PRNP, P2RX4, SOD1, PARK7, SCO2, MTF1, PAM, SNCB, PIK3CA, MTF2, S100A13, RNF7
Column: 12672_2025_3183_MOESM2_ESM.xlsx-Table_S1-Unnamed_3

Genes (12): SORD, STEAP3, XIAP, TP53, SUMF1, STEAP2, STEAP4, TFRC, XAF1, STEAP1, TYR, SP1
Column: 12672_2025_3183_MOESM2_ESM.xlsx-Table_S1-Unnamed_4

Genes (97): F5, MT4, CDK1, CCDC22, ADAM10, TP53, GPC1, LOX, MT3, HSF1, S100A13, LOXL1, ADAM9, SNAI3, LCAT, HAMP, DCT, ATP13A2, LOXL2, RNF7, XIAP, STEAP4, ATP7B, MT1M, COA6, CCS, CUTC, SOD3, ATP7A, STEAP3, PAM, STEAP1, MDM2, GSK3B, STEAP2, SLC31A2, PIK3CA, CP, AOC3, P2RX4, ARF1, HEPH, COMMD1, AANAT, XAF1, SLC31A1, SCO1, SNCA, MTF1, ANKRD9, AQP1, BECN1, CYP1A1, ANG, SORD, MT1G, ACR, AQP2, AOC2, PRNP, AOC1, MOXD1, JUN, ATOX1, FOXO3, ADNP, S100A12, ABCB6, CCND1, MT1X, LOXL3, LOXL4, MTF2, NFE2L2, FOXO1, SOD1, MT1E, FKBP4, BACE1, SLC11A2, PTEN, PRND, F8, SCO2, LACC1, CASP3, MT1F, APC, COX17, MAP1LC3A, AKT1, MMGT1, ADAM17, SNCG, COX19, SP1, MT2A
Column: 12672_2025_3183_MOESM2_ESM.xlsx-Table_S2-Table_S2_Sum_of_mean_rank_CMGs_and_CMGs_score

Genes (212): ISLR, CCL8, RAMP1, SFRP4, TUBA1A, SRPX, LUM, AOC3, COL8A2, C1orf162, FBN1, GPR15LG, TWIST1, AKAP12, EMP3, SPOCK1, CXCL12, MFAP5, HOXC6, ITGAM, SERPINE1, BCL2A1, HSD11B1, PLA2G2A, TNS1, SYNM, CCDC80, SFRP2, CHRDL1, ASPN, FLNA, CXCL10, PRELP, FN1, SPP1, GPC6, ITGA5, THBS2, MT2A, COL5A1, INHBA, AQP9, SPON1, CYBRD1, IGFBP5, VSIG4, THY1, CXCL9, LY96, AEBP1, CYP1B1, CD14, FERMT2, CLMP, MAFB, MMP1, HLA-DRA, CCL2, TREM1, COL1A1, FNDC1, RAB31, CTHRC1, EMILIN1, COL15A1, CD163, CALB2, ARMCX1, THBS4, SCG2, MEP1A, BCAT1, ADAM12, TYROBP, POSTN, DPYSL3, MARCO, CALD1, BGN, BST2, LGALS1, OLFML2B, MYH11, FCGR3B, HTRA1, FBLN2, GPX8, COL12A1, SERPINF1, VCAM1, SLC2A3, DPT, MGP, SLIT2, CILP, VCAN, C5AR1, ARMCX2, MRGPRF, COLEC12, HLA-DPA1, COL10A1, RARRES2, SDC2, TNFSF4, ANTXR1, PDGFRL, MSRB3, COL5A2, DES, CAV1, COL3A1, NCF2, TIMP2, C1QA, DCN, C3, RGS2, GPX3, SNAI2, OLR1, C1QB, OLFM4, EFEMP1, SPARCL1, ACKR1, SPHK1, GAS1, EPYC, FSCN1, CXCR4, LMOD1, FCGR2B, NEXN, FCER1G, SRGN, DACT1, ANGPTL2, LOX, GPNMB, KCTD12, TRIB2, SULF1, VIM, RSPO3, SERPING1, CTSL, COL6A3, MRC1, NXN, TNFAIP6, FABP4, TNC, LAPTM5, CTSK, GLT8D2, CSF2RB, CCL21, PLN, PXDN, TNFSF13B, IL6, ADAMTS2, MYL9, GFPT2, FRMD6, MS4A4A, FAP, F13A1, COMP, CNN1, TUBB6, C1QC, CCL18, MXRA8, COL1A2, CFH, CPA3, SPARC, PRRX1, GREM1, ALOX5AP, LOXL1, PCOLCE, EVI2B, DDR2, PLXDC2, FPR3, CXCL13, C1S, APOE, MMP9, CDH11, TAGLN, COL6A2, MT1E, C3AR1, MEIS2, COL8A1, CRYAB, RARRES1, TMEM45A, CD109, COL11A1, TIMP3, APOC1, S100A8, APOD, MNDA, C1R, UBE2E2, MXRA5
Column: 12672_2025_3183_MOESM2_ESM.xlsx-Table_S4-Table_S4_DEGs_between_CMGs_subtypes

Genes (98): MT1M, FBN1, MS4A12, CALD1, GUCA2A, OLFM4, FRMD6, MUC2, FAP, OLR1, DUOX2, TIMP3, ST6GALNAC1, CTHRC1, COL3A1, TNFAIP6, CHRDL1, COL11A1, CNN1, ADAM12, MT1G, TIMP2, TAGLN, LOX, GPNMB, AEBP1, COLEC12, CA2, CCL18, AKR1B10, TWIST1, EPYC, CYP1B1, CCDC80, CLCA1, ITLN1, DDR2, SFRP4, NXPE4, LUM, NEXN, REG1A, PIGR, CA4, AQP8, SPP1, HEPACAM2, COL10A1, INHBA, MFAP5, SULF1, SFRP2, BGN, FCGBP, COL1A2, MT1E, SLC26A3, SYNM, GPR15LG, SI, CEACAM7, GAS1, ZG16, GREM1, SPOCK1, C1S, THBS2, OLFML2B, MXRA5, ADH1C, MGP, SPARCL1, VCAN, SPINK4, FN1, VSIG2, COL15A1, GFPT2, COL5A2, PRRX1, FERMT2, COL5A1, ISLR, COL8A1, REG4, AKAP12, GUCA2B, CLCA4, C3, PLA2G2A, FNDC1, PLN, COMP, ASPN, RAB31, AOC3, POSTN, COL6A3
Column: 12672_2025_3183_MOESM2_ESM.xlsx-Table_S4-Unnamed_1

Genes (32): REG1A, PLA2G2A, CFD, HEPACAM2, MT1M, MUC2, PLAC8, ADH1C, ZG16, SPINK4, AGR3, CA4, CTSE, ITLN1, MT1G, GCNT3, MT2A, CEL, CLCA4, CLCA1, REG4, MT1E, CEACAM7, PIGR, MT1F, MT1X, SI, FCGBP, VSIG2, MS4A12, CA2, CD177
Column: 12672_2025_3183_MOESM2_ESM.xlsx-Table_S4-Unnamed_2

Genes (249): ARMCX2, PLA2G2A, SULF1, CFD, ADAMTS2, SRGN, COL1A2, FRMD6, APOE, MEP1A, SPINK4, CYBRD1, COL11A1, REG4, TNFSF4, GPC6, MEIS2, MT1X, CD109, MFAP5, MS4A4A, FNDC1, COL6A2, SERPINF1, CFH, FERMT2, POSTN, DUOX2, CD177, PDGFRL, MYH11, GPNMB, APOD, LOXL1, C1R, TREM1, BCL2A1, RGS2, AKR1B10, CTSK, MT1G, SPARCL1, TIMP2, FABP4, FCGR2B, S100A8, CA4, CCL18, MT1M, TWIST1, C5AR1, ADAM12, MMP1, BCAT1, CRYAB, C1QC, AQP9, COL5A2, GPR15LG, GAS1, CXCL13, SERPINE1, CLMP, HLA-DPA1, COL10A1, TUBB6, ARMCX1, OLR1, FCGR3B, DPT, LOX, NXN, C1QB, SDC2, MRGPRF, C3, IGFBP5, ADH1C, RSPO3, DPYSL3, UBE2E2, AOC3, FBLN2, BGN, FPR3, TMEM45A, REG1A, CDH11, OLFML2B, CEL, CD163, MXRA5, DCN, KCTD12, LY96, CD14, LAPTM5, F13A1, MRC1, SFRP2, RARRES2, COL5A1, CXCL12, VCAM1, ALOX5AP, VSIG4, SFRP4, PIGR, HLA-DRA, ITLN1, SNAI2, PRELP, MSRB3, CEACAM7, TRIB2, MYL9, NXPE4, C1QA, THBS4, MXRA8, MGP, ASPN, PCOLCE, SPOCK1, MT2A, DDR2, COL8A1, CALD1, AKAP12, CLCA1, ITGA5, SLC2A3, HSD11B1, MUC2, NCF2, CTSL, EFEMP1, DES, PLN, TUBA1A, CHRDL1, CALB2, VCAN, APOC1, LMOD1, VIM, GPX8, ITGAM, EPYC, CA2, SYNM, TNFAIP6, CTSE, SRPX, SCG2, CXCR4, FLNA, CNN1, SERPING1, THY1, IL6, ST6GALNAC1, RAMP1, CILP, THBS2, COL12A1, ANGPTL2, GUCA2A, MARCO, DACT1, HEPACAM2, LUM, TNS1, CCL2, CPA3, COMP, FAP, C3AR1, COL6A3, FCGBP, ZG16, ANTXR1, CAV1, GCNT3, GFPT2, HTRA1, C1S, BST2, C1orf162, SPON1, PLXDC2, GREM1, COL15A1, SLC26A3, PXDN, CSF2RB, TNC, MNDA, MT1F, TNFSF13B, NEXN, TAGLN, MT1E, GUCA2B, COLEC12, VSIG2, SI, COL1A1, GLT8D2, CCL21, FCER1G, CCDC80, HOXC6, EMILIN1, CYP1B1, COL8A2, FSCN1, CXCL9, AQP8, AEBP1, GPX3, AGR3, ACKR1, SPHK1, INHBA, EVI2B, CXCL10, FBN1, CLCA4, FN1, MMP9, MS4A12, CCL8, ISLR, OLFM4, MAFB, TYROBP, CTHRC1, TIMP3, PLAC8, RAB31, LGALS1, SLIT2, RARRES1, EMP3, COL3A1, SPP1, PRRX1, SPARC
Column: 12672_2025_3183_MOESM2_ESM.xlsx-Table_S4-Unnamed_3

Genes (151): SFRP2, ITLN1, CRYAB, CILP, GPX8, POSTN, PRELP, CCDC80, CXCL9, EFEMP1, DPT, GFPT2, MS4A4A, ASPN, OLR1, CNN1, SRPX, SDC2, COL1A2, SLC2A3, HTRA1, MXRA8, NEXN, AEBP1, ADAM12, COL10A1, TNS1, BCAT1, LMOD1, FRMD6, APOD, ITGAM, SPINK4, FSCN1, CAV1, LOX, FCGBP, ITGA5, UBE2E2, ST6GALNAC1, CALB2, CYBRD1, VIM, TNFAIP6, MYL9, MGP, APOE, DUOX2, RAB31, FABP4, FLNA, NXN, MFAP5, SLC26A3, PXDN, COL8A2, THBS2, OLFML2B, COL5A2, MARCO, GPNMB, TUBB6, MEIS2, EMILIN1, SERPINF1, BGN, GPR15LG, MRGPRF, CHRDL1, F13A1, AKR1B10, DDR2, AKAP12, COMP, PDGFRL, CXCL13, SPON1, LUM, CLCA1, COL5A1, RAMP1, LOXL1, FCGR2B, RSPO3, COL6A2, TRIB2, COL8A1, CD177, MT2A, PLN, SERPING1, IL6, CD163, IGFBP5, VCAN, SPARCL1, ARMCX2, MYH11, SPHK1, DPYSL3, GPX3, CFH, TMEM45A, MSRB3, C5AR1, TUBA1A, COL11A1, GAS1, COL3A1, AOC3, VSIG4, SPP1, COLEC12, TWIST1, CDH11, SERPINE1, THY1, COL1A1, SPOCK1, RGS2, TAGLN, ANGPTL2, SCG2, INHBA, SLIT2, CALD1, CD109, ARMCX1, MUC2, MAFB, PIGR, FNDC1, PRRX1, DACT1, FBN1, TIMP2, OLFM4, CTSL, HOXC6, COL6A3, FERMT2, ISLR, LGALS1, HEPACAM2, CTHRC1, CLMP, FN1, FAP, TIMP3, CYP1B1, SPARC
Column: 12672_2025_3183_MOESM2_ESM.xlsx-Table_S5-Table_S5_Prognostic_DEGs

Paper: PMC12364797
